Source: Rummagene, which extracts columns of genes from supplementary tables. Genes are given as human symbols even where the study used another organism, and not in the table's order.

Genes (8): IQGAP2, HEXB, FAM169A, ARHGEF28, GCNT4, ENC1, NSA2, GFM2
Column: sj-pdf-5-mpx-10.1177_17448069251346603.pdf-2-Unnamed_0; sj-pdf-5-mpx-10.1177_17448069251346603.pdf-3-Unnamed_0

Paper: PMC12166267
